Paper: PMC6369537 (part 1 of 2)
Source: Rummagene, which extracts columns of genes from supplementary tables. Genes are given as human symbols even where the study used another organism, and not in the table's order.

Column: LSA-2018-00135_TableS1.docx-0-Gene_Name
Genes (1219): A1BG, A2M, ABCA13, ABCA6, ABCB4, ABCF1, ACO1, ACOX1, ACSL4, ACTBL2, ACTC1, ACTG1, ACTN1, ACTN4, ACTR2, ACTR3, ADAM10, ADAM19, ADAM8, ADAM9, ADAMTS1, ADAMTS15, ADAMTS5, ADAMTSL1, ADD1, ADD3, ADGRL1, ADISSP, ADM, AFMID, AFP, AGBL5, AGFG1, AGPAT1, AGRN, AHNAK, AHNAK2, AHSG, AKAP12, AKAP13, AKAP17A, ALB, ALCAM, ALDH18A1, ALDOA, AMMECR1L, ANGPT1, ANK3, ANKRD18A, ANKRD50, ANO2, ANOS1, ANPEP, ANXA1, ANXA2, ANXA4, ANXA5, ANXA6, AP2A1, AP2A2, AP2B1, AP2M1, AP2S1, AP3B1, AP5M1, APC2, APOA1, APOA4, APOB, APOC3, APOE, APOH, APOM, APP, ARF4, ARFIP1, ARG1, ARHGAP22, ARHGDIA, ARHGEF2, ARHGEF6, ARHGEF7, ARL6IP1, ARL6IP5, ARPC1A, ARPC1B, ARPC2, ARPC3, ARPC4, ARPC5, ARPC5L, ARSJ, ASAP2, ASPH, ATIC, ATL3, ATP1A1, ATP1A2, ATP1A3, ATP1B1, ATP1B3, ATP2A1, ATP2B1, ATP2B2, ATP2B4, ATP4A, ATP5F1A, ATP5F1B, ATP5F1E, ATP5PD, ATP6V0A4, ATP6V1D, ATP7A, ATRX, AXL, AZGP1, B2M, BAIAP2, BASP1, BAZ1A, BAZ2B, BCAP31, BCL10, BDNF, BDP1, BEND7, BLK, BLVRB, BMP1, BRCA1, BRD9, BRWD3, BSG, BTBD10, BTF3, C1QBP, C1QTNF3, C2orf42, C3, C4A, C9, CA9, CACNA2D1, CALD1, CALM1, CALML5, CALR, CALU, CAMK1D, CAMK4, CAMTA1, CANX, CAP1, CAPN1, CAPNS1, CAPRIN1, CAPZA1, CAPZB, CASK, CASP12, CASP14, CAT, CAV1, CAV2, CAVIN1, CAVIN2, CBR1, CC2D1A, CCDC124, CCDC14, CCDC158, CCDC47, CCDC50, CCDC62, CCDC80, CCIN, CCL18, CCL26, CCN1, CCN2, CCNY, CD101, CD109, CD151, CD247, CD276, CD44, CD55, CD58, CD59, CD81, CD82, CD9, CD99, CD99L2, CDC42, CDC42EP1, CDC42EP3, CDC42EP4, CDC50A, CDH13, CDH2, CDH23, CDH6, CDK8, CDT1, CELSR1, CEMIP2, CEP131, CEP192, CEP295NL, CEP89, CETN3, CFAP184, CFAP43, CFH, CFL1, CFL2, CHD7, CHMP4B, CHMP6, CHRDL1, CHST2, CIRBP, CKAP5, CLASP1, CLDND1, CLEC3B, CLIC1, CLIC4, CLIP1, CLMP, CLTA, CLTB, CLTC, CMYA5, CNGB1, CNN2, CNN3, CNOT12, CNP, CNTN3, COBL, COL12A1, COL17A1, COL1A1, COL4A1, COL4A2, COL4A5, COL6A1, COL6A2, COL7A1, COL8A1, COQ6, CORO1B, CORO1C, COTL1, CPLX1, CPNE2, CPNE3, CPSF1, CPZ, CR1, CRACR2A, CREB5, CRK, CRKL, CRLF3, CROCC, CRYBG3, CSF3R, CSK, CSPG4, CSRP1, CSRP2, CSTA, CTAGE1, CTNNA1, CTNNB1, CTNND1, CTTN, CTTNBP2, CTTNBP2NL, CUTA, CWC22, CYFIP1, CYRIB, DAB2, DAG1, DBN1, DBNL, DCAF12L2, DCBLD2, DCD, DCST2, DDR2, DDX46, DENND6A, DERL2, DES, DHRS7C, DHX33, DIAPH1, DIPK2A, DKK1, DLC1, DLG1, DNAH2, DNAH5, DNAH8, DNAH9, DNAI1, DNAJA2, DNER, DNHD1, DNM2, DNMT1, DOCK6, DOCK7, DOP1A, DPYSL2, DRG1, DSC1, DSC2, DSC3, DSG1, DSG2, DSP, DSTN, DUOX2, DYNC1H1, DYNLL1, DYSF, E2F7, ECE1, EDEM3, EDIL3, EEF1A1, EEF1B2, EEF1D, EEF1G, EEF2, EFHD1, EFHD2, EFNB1, EGFR, EHBP1L1, EHD1, EHD2, EHD3, EHD4, EIF1AX, EIF2S2, EIF3CL, EIF3G, EIF4A1, EIF4A3, EIF4G1, EIF4H, ELL2, EMB, EML6, ENAH, ENDOD1, ENO1, EPB41, EPB41L2, EPB41L3, EPHA2, EPHA3, EPHA4, EPHA6, EPHB2, EPN1, EPS15L1, EPS8, ERBB2, ERBIN, ERLIN2, ERP29, ESCO1, ESM1, ESR2, ESYT1, ESYT2, ETF1, EVA1A, EVA1B, EXOC8, EXTL1, EZR, F10, F11R, F13A1, F13B, F2, F3, F5, F8, FABP5, FAM117A, FAM120C, FAM186A, FANK1, FAS, FAT2, FBLIM1, FBLN1, FBN1, FBN2, FCHO1, FCHSD2, FERMT2, FERMT3, FGD4, FGFRL1, FGG, FH, FHIP1A, FHIP2B, FHL1, FHL2, FHL3, FHOD1, FKBP1A, FKBP3, FLG2, FLII, FLNA, FLNB, FLNC, FLOT1, FMN2, FMNL3, FN1, FNDC1, FSCN1, FSIP2, FST, FXR1, FZD7, G3BP1, G6PD, GALNT12, GANAB, GAPDH, GC, GDF5, GDF6, GDI2, GGCT, GIT1, GLIPR1, GLIPR2, GLS, GLYR1, GMFB, GNA11, GNA12, GNA13, GNAI2, GNAI3, GNAO1, GNAQ, GNAS, GNB1, GNB2, GNB4, GNG12, GNLY, GOLGA4, GOLGA7, GPC1, GPD2, GPI, GPR176, GPRC5A, GPRIN1, GRB2, GREM1, GRIN2D, GRM4, GSN, GSTA3, GSTP1, GTF2E1, GTF2IRD1, GTF3C1, GULP1, H1-10, H1-2, H1-5, H2AC14, H2BC1, H2BC18, H4C1, HABP2, HAL, HBA1, HBB, HBE1, HBEGF, HDAC7, HERC3, HERC5, HHIP, HHLA1, HIP1R, HK1, HLA-B, HLA-C, HLA-DRB1, HMGA1, HMGB1, HMGB2, HPCA, HPCAL1, HRG, HRNR, HSP90AA1, HSP90AB1, HSP90B1, HSPA1L, HSPA2, HSPA5, HSPA6, HSPA8, HSPA9, HSPB1, HSPD1, HSPE1, HTRA1, ICAM3, IGF2, IGF2R, IGFBP2, IGFBP3, IGFBP4, IGFBP5, IGFBP7, IGFN1, IGSF8, ILK, IMPDH2, INA, ING2, IQGAP1, IQGAP2, IRAG2, ISOC1, ITGA2, ITGA2B, ITGA3, ITGA5, ITGAV, ITGB1, ITGB2, ITGB5, ITIH2, ITIH3, ITIH4, ITPRID2, ITSN1, ITSN2, JCAD, JUP, KANK2, KAT6A, KAT6B, KATNAL2, KATNIP, KCNK10, KIF17, KIF18A, KIF20B, KIF26B, KIF5A, KIF5B, KLHL17, KPNA2, KRT1, KRT10, KRT14, KRT15, KRT16, KRT17, KRT18, KRT2, KRT25, KRT3, KRT31, KRT4, KRT5, KRT6A, KRT6B, KRT71, KRT75, KRT78, KRT8, KRT80, KRT85, KRT9, KSR2, LAMA1, LAMB1, LAMC1, LAMP2, LANCL1, LARP7, LASP1, LATS1, LBP, LCN1, LDHA, LDHB, LGALS1, LGI1, LHFPL2, LIMA1, LIMCH1, LIMD1, LIMS1, LIN7C, LLGL1, LMO7, LNPEP, LOC102724197, LOXL2, LPP, LPXN, LRP1, LRPPRC, LRRC17, LRRC8A, LRRIQ3, LRRK2, LSM14A, LTBP1, LTBP4, LTF, LYZ, MACF1, MAD1L1, MAGI3, MAN2C1, MANF, MAP1A, MAP2, MAP4, MAP6, MAP7D2, MARCKS, MARCKSL1, MARK2, MASP1, MATN2, MCM9, MDK, MDN1, MEAK7, MEIOSIN, MET, MFGE8, MGAM2, MICAL2, MIF, MLLT6, MME, MMP14, MMP15, MMRN1, MMS22L, MOB1A, MPP1, MPRIP, MPZL1, MRC2, MSN, MTAP, MTHFD2, MTOR, MTPN, MUC16, MUC20, MXRA8, MYADM, MYCBP, MYH10, MYH11, MYH14, MYH9, MYL12A, MYL6, MYL9, MYLK, MYO18B, MYO19, MYO1A, MYO1B, MYO1C, MYO5A, MYO5B, MYO9A, MYOF, MYPN, MYT1L, NAB1, NACA, NAPSA, NCEH1, NCK1, NCOR1, NCOR2, NDUFS8, NEBL, NECAP2, NECTIN2, NEUROG3, NEXN, NFRKB, NGF, NHERF1, NIBAN2, NLN, NME1, NOTCH2, NPR2, NPTN, NRIP1, NRK, NRP1, NSDHL, NT5C1B, NT5E, NTN4, NUCLEOLIN, NUMB, NUMBL, ODF2, OR1B1, OR6Y1, OSBPL8, P2RX5, P4HB, PA2G4, PABPC1, PABPC4, PACSIN2, PACSIN3, PAK2, PALD1, PALLD, PALM2AKAP2, PAN2, PARK7, PARN, PARVA, PAWR, PCBP1, PCBP2, PCDH11X, PCDH15, PCSK5, PCSK9, PDAP1, PDCD6IP, PDE1C, PDGFC, PDIA3, PDIA6, PDLIM1, PDLIM2, PDLIM4, PDLIM5, PDLIM7, PDZRN3, PEBP1, PFDN2, PFN1, PFN2, PGAM1, PGK1, PGM1, PGRMC1, PHF10, PHLDA1, PHLDB1, PHLDB2, PICALM, PIP, PIP4K2A, PKM, PKP2, PLA1A, PLAG1, PLAT, PLAU, PLAUR, PLEC, PLEK, PLG, PLP2, PLS1, PLS3, PLSCR1, PLXNA3, PLXNB2, PODXL, POLK, POLR2H, POLR3A, POSTN, POTEF, PPFIA1, PPFIA3, PPFIBP1, PPIA, PPIAL4A, PPIB, PPIE, PPIP5K2, PPP1CC, PPP1R12A, PPP1R16A, PPP1R18, PPP2R1A, PPP2R3A, PRAMEF7, PRDM1, PRDX1, PRDX2, PRDX6, PRG4, PRKCSH, PRLR, PRNP, PROCR, PRSS12, PRSS23, PRSS3, PSEN1, PSMA3, PSMD7, PTK2, PTK7, PTPN13, PTPRA, PTPRJ, PTPRK, PTTG1IP, PTX3, PVR, PXDN, PXN, QSOX1, QSOX2, QTRT2, RAB10, RAB11A, RAB13, RAB1A, RAB21, RAB23, RAB2B, RAB34, RAB40C, RAB5C, RAB7A, RABGAP1, RAC1, RACK1, RAI14, RALA, RALB, RAN, RAP1A, RAP1B, RAP2B, RAPH1, RASA2, RASA3, RCC1, RCN1, RDX, RFLNB, RFNG, RHOA, RHOG, RIMBP3, RNASE4, RNF40, RNH1, RNPEPL1, RORB, RP2, RPL10, RPL11, RPL12, RPL13, RPL14, RPL18, RPL19, RPL21, RPL22, RPL23, RPL24, RPL26, RPL27, RPL28, RPL29, RPL3, RPL30, RPL37A, RPL38, RPL4, RPL5, RPL6, RPL7, RPL7A, RPL8, RPL9, RPLP0, RPLP1, RPLP2, RPN1, RPS10, RPS11, RPS12, RPS13, RPS14, RPS15A, RPS16, RPS17, RPS18, RPS19, RPS2, RPS20, RPS21, RPS23, RPS25, RPS27A, RPS27L, RPS28, RPS29, RPS3, RPS3A, RPS4X, RPS5, RPS6, RPS7, RPS8, RPS9, RPSA, RRAS, RRAS2, RSF1, RSU1, RTN4, S100A10, S100A13, S100A6, S100A7, S100A9, SACS, SBDS, SBNO2, SCAMP1, SCAMP3, SCAMP4, SCAND3, SCN11A, SCRIB, SDC1, SDC2, SEC22B, SEMA3A, SEMA3B, SEMA3C, SEMA7A, SEPTIN1, SEPTIN6, SEPTIN7, SEPTIN8, SEPTIN9, SERBP1, SERF2, SERPINA1, SERPINC1, SERPIND1, SERPINE1, SERPINF1, SERPINF2, SERPINH1, SETD3, SF3B2, SFRP1, SH3BP4, SH3GL2, SHROOM3, SIM1, SIRPA, SKP1, SLC12A1, SLC13A3, SLC16A1, SLC16A3, SLC1A5, SLC25A3, SLC25A5, SLC29A1, SLC2A1, SLC38A2, SLC39A10, SLC39A12, SLC39A14, SLC3A2, SLC44A1, SLC4A7, SLC7A1, SLC7A5, SLC9A2, SLFN14, SLIT1, SMARCA2, SMARCA5, SMC2, SNAP23, SNRPD2, SNRPD3, SNRPE, SNRPF, SNTB2, SORBS2, SORBS3, SORT1, SPECC1, SPEF2, SPTAN1, SPTB, SPTBN1, SREK1, SRP9, SRPX, SRSF3, SSC4D, ST7, STC1, STEAP3, STIM2, STMN1, STRAP, STX12, STX4, STX7, STXBP1, STXBP3, SVIP, SYCP1, SYK, SYNCRIP, SYNE1, SYNE2, SYNJ2, SYNM, SYTL2, TAF4B, TAF7, TAGLN, TAGLN2, TAGLN3, TALDO1, TAOK2, TAX1BP1, TBC1D16, TBC1D24, TBC1D8, TBC1D8B, TBL3, TDRD15, TERT, TF, TFPI, TFPI2, TFRC, TGFB1, TGFB1I1, TGFB2, TGFBI, TGOLN2, THADA, THBS1, THBS2, THBS4, THRAP3, THSD4, THY1, TIMM8A, TIMP3, TIPARP, TJAP1, TKFC, TKT, TLL1, TLL2, TLN1, TLN2, TLR5, TMBIM1, TMC3, TMEFF1, TMEM109, TMEM123, TMEM33, TMOD3, TMPRSS4, TMT1B, TNC, TNFRSF12A, TNS1, TNS2, TNS3, TNS4, TPBG, TPD52L2, TPI1, TPM1, TPM2, TPM3, TPM4, TPT1, TRAK1, TRAP1, TRDN, TRHDE, TRIM4, TRIM58, TRIM72, TRIO, TRIOBP, TRMT10B, TRPC7, TRPM2, TSBP1, TSNAXIP1, TSPAN14, TSPOAP1, TTBK1, TTC17, TTC3, TUBA1A, TUBA4A, TUBAL3, TUBB, TUBB1, TUBB4B, TXN, TXNDC5, TXNRD1, TYK2, UACA, UBA1, UBAP2, UBAP2L, UBE2N, UBE2V1, UBR4, UBTD2, UBTFL1, UCHL1, UGDH, UHRF1, UNC80, USH2A, UTP20, UTRN, VAMP3, VASN, VASP, VAT1, VAV1, VCAN, VCL, VCP, VDAC2, VIM, VIPR1, VTA1, VTN, VWA7, VWF, WASF2, WDR1, WNT5A, WNT5B, WNT7A, WRN, XAF1, XAGE5, YBX1, YES1, YWHAB, YWHAE, YWHAG, YWHAH, YWHAQ, YWHAZ, ZC2HC1B, ZC3H15, ZC3H7A, ZMYND15, ZNF140, ZNF211, ZNF248, ZNF529, ZNF561, ZNF562, ZNF648, ZYG11B, ZYX

Column: LSA-2018-00135_TableS6.docx-0-shRNA_target_gene
Genes (6): ARHGDIA, ARHGEF7, GDI2, GIT1, GIT2, TIAM1

Column: LSA-2018-00135_TableS3.docx-0-Gene_Name
Genes (1211): A2M, ABCA13, ABCA6, ABCB4, ABCF1, ACO1, ACOX1, ACSL4, ACTBL2, ACTC1, ACTG1, ACTN1, ACTN4, ACTR2, ACTR3, ADAM10, ADAM19, ADAM8, ADAM9, ADAMTS1, ADAMTS15, ADAMTS5, ADAMTSL1, ADD1, ADD3, ADGRL1, ADISSP, ADM, AFMID, AFP, AGBL5, AGFG1, AGPAT1, AGRN, AHNAK, AHNAK2, AHSG, AKAP12, AKAP13, AKAP17A, ALB, ALCAM, ALDH18A1, ALDOA, AMMECR1L, ANGPT1, ANK3, ANKRD18A, ANKRD50, ANO2, ANOS1, ANPEP, ANXA1, ANXA2, ANXA4, ANXA5, ANXA6, AP2A1, AP2A2, AP2B1, AP2M1, AP2S1, AP3B1, AP5M1, APC2, APOA1, APOA4, APOB, APOC3, APOE, APOH, APOM, APP, ARF4, ARFIP1, ARG1, ARHGAP22, ARHGDIA, ARHGEF2, ARHGEF6, ARHGEF7, ARL6IP1, ARL6IP5, ARPC1A, ARPC1B, ARPC2, ARPC3, ARPC4, ARPC5, ARPC5L, ARSJ, ASAP2, ASPH, ATIC, ATL3, ATP1A1, ATP1A2, ATP1A3, ATP1B1, ATP1B3, ATP2A1, ATP2B1, ATP2B2, ATP2B4, ATP4A, ATP5F1A, ATP5F1B, ATP5F1E, ATP5PD, ATP6V0A4, ATP6V1D, ATP7A, ATRX, AXL, AZGP1, B2M, BAIAP2, BASP1, BAZ1A, BAZ2B, BCAP31, BCL10, BDNF, BDP1, BEND7, BLK, BLVRB, BMP1, BRCA1, BRD9, BRWD3, BSG, BTBD10, BTF3, C1QBP, C1QTNF3, C2orf42, C3, C4A, C9, CA9, CACNA2D1, CALD1, CALM1, CALML5, CALR, CALU, CAMK1D, CAMK4, CAMTA1, CANX, CAP1, CAPN1, CAPNS1, CAPRIN1, CAPZA1, CAPZB, CASK, CASP12, CASP14, CAT, CAV1, CAV2, CAVIN1, CAVIN2, CBR1, CC2D1A, CCDC124, CCDC14, CCDC158, CCDC47, CCDC50, CCDC62, CCDC80, CCIN, CCL18, CCL26, CCN1, CCN2, CCNY, CD101, CD109, CD151, CD247, CD276, CD44, CD55, CD58, CD59, CD81, CD82, CD9, CD99, CD99L2, CDC42, CDC42EP1, CDC42EP3, CDC42EP4, CDC50A, CDH13, CDH2, CDH23, CDH6, CDK8, CDT1, CELSR1, CEMIP2, CEP131, CEP192, CEP295NL, CEP89, CETN3, CFAP184, CFAP43, CFH, CFL1, CFL2, CHD7, CHMP4B, CHMP6, CHRDL1, CHST2, CIRBP, CKAP5, CLASP1, CLDND1, CLEC3B, CLIC1, CLIC4, CLIP1, CLMP, CLTA, CLTB, CLTC, CMYA5, CNGB1, CNN2, CNN3, CNOT12, CNP, CNTN3, COBL, COL12A1, COL17A1, COL1A1, COL4A1, COL4A2, COL4A5, COL6A1, COL6A2, COL7A1, COL8A1, COQ6, CORO1B, CORO1C, COTL1, CPLX1, CPNE2, CPNE3, CPSF1, CPZ, CR1, CRACR2A, CREB5, CRK, CRKL, CRLF3, CROCC, CRYBG3, CSF3R, CSK, CSPG4, CSRP1, CSRP2, CSTA, CTAGE1, CTNNA1, CTNNB1, CTNND1, CTTN, CTTNBP2, CTTNBP2NL, CUTA, CWC22, CYFIP1, CYRIB, DAB2, DAG1, DBN1, DBNL, DCAF12L2, DCBLD2, DCD, DCST2, DDR2, DDX46, DENND6A, DERL2, DES, DHRS7C, DHX33, DIAPH1, DIPK2A, DKK1, DLC1, DLG1, DNAH2, DNAH5, DNAH8, DNAH9, DNAI1, DNAJA2, DNER, DNHD1, DNM2, DNMT1, DOCK6, DOCK7, DOP1A, DPYSL2, DRG1, DSC1, DSC2, DSC3, DSG1, DSG2, DSP, DSTN, DUOX2, DYNC1H1, DYNLL1, DYSF, E2F7, ECE1, EDEM3, EDIL3, EEF1A1, EEF1B2, EEF1D, EEF1G, EEF2, EFHD1, EFHD2, EFNB1, EGFR, EHBP1L1, EHD1, EHD2, EHD3, EHD4, EIF1AX, EIF2S2, EIF3CL, EIF3G, EIF4A1, EIF4A3, EIF4G1, EIF4H, ELL2, EMB, EML6, ENAH, ENDOD1, ENO1, EPB41, EPB41L2, EPB41L3, EPHA2, EPHA3, EPHA4, EPHA6, EPHB2, EPN1, EPS15L1, EPS8, ERBB2, ERBIN, ERLIN2, ERP29, ESCO1, ESM1, ESR2, ESYT1, ESYT2, ETF1, EVA1A, EVA1B, EXOC8, EXTL1, EZR, F10, F11R, F13A1, F13B, F2, F3, F5, F8, FABP5, FAM117A, FAM120C, FAM186A, FANK1, FAS, FAT2, FBLIM1, FBLN1, FBN1, FBN2, FCHO1, FCHSD2, FERMT2, FERMT3, FGD4, FGFRL1, FGG, FH, FHIP1A, FHIP2B, FHL1, FHL2, FHL3, FHOD1, FKBP1A, FKBP3, FLG2, FLII, FLNA, FLNB, FLNC, FLOT1, FMN2, FMNL3, FN1, FNDC1, FSCN1, FSIP2, FST, FXR1, FZD7, G3BP1, G6PD, GALNT12, GAPDH, GC, GDF5, GDF6, GDI2, GGCT, GIT1, GLIPR1, GLIPR2, GLS, GLYR1, GMFB, GNA11, GNA12, GNA13, GNAI2, GNAI3, GNAO1, GNAQ, GNAS, GNB1, GNB2, GNB4, GNG12, GNLY, GOLGA4, GOLGA7, GPC1, GPD2, GPI, GPR176, GPRC5A, GPRIN1, GRB2, GREM1, GRIN2D, GRM4, GSN, GSTA3, GSTP1, GTF2E1, GTF2IRD1, GTF3C1, GULP1, H1-10, H1-2, H1-5, H2AC14, H2BC1, H2BC18, H4C1, HABP2, HAL, HBA1, HBB, HBE1, HBEGF, HDAC7, HERC3, HERC5, HHIP, HHLA1, HIP1R, HK1, HLA-B, HLA-C, HLA-DRB1, HMGA1, HMGB1, HMGB2, HPCA, HPCAL1, HRG, HRNR, HSP90AA1, HSP90AB1, HSP90B1, HSPA1L, HSPA2, HSPA5, HSPA6, HSPA8, HSPA9, HSPB1, HSPD1, HSPE1, HTRA1, ICAM3, IGF2, IGF2R, IGFBP2, IGFBP3, IGFBP4, IGFBP5, IGFBP7, IGFN1, IGSF8, ILK, IMPDH2, INA, ING2, IQGAP1, IQGAP2, IRAG2, ISOC1, ITGA2, ITGA2B, ITGA3, ITGA5, ITGAV, ITGB1, ITGB2, ITGB5, ITIH2, ITIH3, ITIH4, ITPRID2, ITSN1, ITSN2, JCAD, JUP, KANK2, KAT6A, KAT6B, KATNAL2, KATNIP, KCNK10, KIF17, KIF18A, KIF20B, KIF26B, KIF5A, KIF5B, KLHL17, KPNA2, KRT1, KRT10, KRT14, KRT15, KRT16, KRT17, KRT18, KRT2, KRT25, KRT3, KRT31, KRT4, KRT5, KRT6A, KRT6B, KRT71, KRT75, KRT78, KRT8, KRT80, KRT85, KRT9, KSR2, LAMA1, LAMB1, LAMC1, LAMP2, LANCL1, LARP7, LASP1, LATS1, LBP, LCN1, LDHA, LDHB, LGALS1, LGI1, LHFPL2, LIMA1, LIMCH1, LIMD1, LIMS1, LIN7C, LLGL1, LMO7, LNPEP, LOC102724197, LOXL2, LPP, LPXN, LRP1, LRPPRC, LRRC17, LRRC8A, LRRIQ3, LRRK2, LSM14A, LTBP1, LTBP4, LTF, LYZ, MACF1, MAD1L1, MAGI3, MAN2C1, MANF, MAP1A, MAP2, MAP4, MAP6, MAP7D2, MARCKS, MARCKSL1, MARK2, MASP1, MATN2, MCM9, MDK, MDN1, MEAK7, MEIOSIN, MET, MFGE8, MGAM2, MICAL2, MIF, MLLT6, MME, MMP14, MMP15, MMRN1, MMS22L, MOB1A, MPP1, MPRIP, MPZL1, MRC2, MSN, MTAP, MTHFD2, MTOR, MTPN, MUC16, MUC20, MXRA8, MYADM, MYCBP, MYH10, MYH11, MYH14, MYH9, MYL12A, MYL6, MYL9, MYLK, MYO18B, MYO19, MYO1A, MYO1B, MYO1C, MYO5A, MYO5B, MYO9A, MYOF, MYPN, MYT1L, NAB1, NACA, NAPSA, NCEH1, NCK1, NCOR1, NCOR2, NDUFS8, NEBL, NECAP2, NECTIN2, NEUROG3, NEXN, NFRKB, NGF, NHERF1, NIBAN2, NLN, NME1, NOTCH2, NPR2, NPTN, NRIP1, NRK, NRP1, NSDHL, NT5C1B, NT5E, NTN4, NUCLEOLIN, NUMB, NUMBL, ODF2, OR1B1, OR6Y1, OSBPL8, P2RX5, P4HB, PA2G4, PABPC1, PABPC4, PACSIN2, PACSIN3, PAK2, PALD1, PALLD, PALM2AKAP2, PAN2, PARK7, PARN, PARVA, PAWR, PCBP1, PCBP2, PCDH11X, PCDH15, PCSK5, PCSK9, PDAP1, PDCD6IP, PDE1C, PDGFC, PDIA3, PDIA6, PDLIM1, PDLIM2, PDLIM4, PDLIM5, PDLIM7, PDZRN3, PEBP1, PFDN2, PFN1, PFN2, PGAM1, PGK1, PGM1, PGRMC1, PHF10, PHLDA1, PHLDB1, PHLDB2, PICALM, PIP, PIP4K2A, PKM, PKP2, PLA1A, PLAG1, PLAT, PLAU, PLAUR, PLEC, PLEK, PLG, PLP2, PLS1, PLS3, PLSCR1, PLXNA3, PLXNB2, PODXL, POLK, POLR2H, POLR3A, POSTN, POTEF, PPFIA1, PPFIA3, PPFIBP1, PPIA, PPIAL4A, PPIB, PPIE, PPIP5K2, PPP1CC, PPP1R12A, PPP1R16A, PPP1R18, PPP2R1A, PPP2R3A, PRAMEF7, PRDM1, PRDX1, PRDX2, PRDX6, PRG4, PRKCSH, PRLR, PRNP, PROCR, PRSS12, PRSS23, PRSS3, PSEN1, PSMA3, PSMD7, PTK2, PTK7, PTPN13, PTPRJ, PTPRK, PTTG1IP, PTX3, PVR, PXDN, PXN, QSOX1, QSOX2, QTRT2, RAB10, RAB11A, RAB13, RAB1A, RAB21, RAB23, RAB2B, RAB34, RAB40C, RAB5C, RAB7A, RABGAP1, RAC1, RACK1, RAI14, RALA, RALB, RAN, RAP1A, RAP1B, RAP2B, RAPH1, RASA2, RASA3, RCC1, RCN1, RDX, RFLNB, RFNG, RHOA, RHOG, RIMBP3, RNASE4, RNF40, RNH1, RNPEPL1, RORB, RP2, RPL10, RPL11, RPL12, RPL13, RPL14, RPL18, RPL19, RPL21, RPL22, RPL23, RPL24, RPL26, RPL27, RPL28, RPL29, RPL3, RPL30, RPL37A, RPL38, RPL4, RPL5, RPL6, RPL7, RPL7A, RPL8, RPL9, RPLP0, RPLP1, RPLP2, RPN1, RPS10, RPS11, RPS12, RPS13, RPS14, RPS15A, RPS16, RPS17, RPS18, RPS19, RPS2, RPS20, RPS21, RPS25, RPS27A, RPS27L, RPS28, RPS29, RPS3, RPS3A, RPS4X, RPS5, RPS6, RPS7, RPS8, RPS9, RPSA, RRAS, RRAS2, RSF1, RSU1, RTN4, S100A10, S100A13, S100A6, S100A7, S100A9, SACS, SBDS, SBNO2, SCAMP1, SCAMP3, SCAMP4, SCAND3, SCN11A, SCRIB, SDC1, SDC2, SEC22B, SEMA3A, SEMA3B, SEMA3C, SEMA7A, SEPTIN1, SEPTIN6, SEPTIN7, SEPTIN8, SEPTIN9, SERBP1, SERF2, SERPINA1, SERPINC1, SERPIND1, SERPINE1, SERPINF1, SERPINF2, SERPINH1, SETD3, SF3B2, SFRP1, SH3BP4, SH3GL2, SHROOM3, SIM1, SIRPA, SKP1, SLC12A1, SLC13A3, SLC16A1, SLC16A3, SLC1A5, SLC25A3, SLC25A5, SLC29A1, SLC2A1, SLC38A2, SLC39A10, SLC39A12, SLC39A14, SLC3A2, SLC44A1, SLC4A7, SLC7A1, SLC7A5, SLC9A2, SLFN14, SLIT1, SMARCA2, SMARCA5, SMC2, SNAP23, SNRPD2, SNRPD3, SNRPE, SNRPF, SNTB2, SORBS2, SORBS3, SORT1, SPECC1, SPEF2, SPTAN1, SPTB, SPTBN1, SREK1, SRP9, SRPX, SRSF3, SSC4D, ST7, STC1, STEAP3, STIM2, STMN1, STRAP, STX12, STX4, STX7, STXBP1, STXBP3, SVIP, SYCP1, SYK, SYNCRIP, SYNE1, SYNE2, SYNJ2, SYNM, SYTL2, TAF4B, TAGLN, TAGLN2, TAGLN3, TALDO1, TAOK2, TAX1BP1, TBC1D16, TBC1D24, TBC1D8, TBC1D8B, TBL3, TDRD15, TEAD1, TERT, TF, TFPI, TFPI2, TFRC, TGFB1, TGFB1I1, TGFB2, TGFBI, TGOLN2, THADA, THBS1, THBS2, THBS4, THRAP3, THSD4, THY1, TIMP3, TIPARP, TJAP1, TKFC, TKT, TLL1, TLL2, TLN1, TLN2, TLR5, TMBIM1, TMC3, TMEFF1, TMEM109, TMEM123, TMEM33, TMOD3, TMPRSS4, TMT1B, TNC, TNFRSF12A, TNS1, TNS2, TNS3, TNS4, TPBG, TPD52L2, TPI1, TPM1, TPM2, TPM3, TPM4, TPT1, TRAK1, TRAP1, TRDN, TRHDE, TRIM4, TRIM58, TRIM72, TRIO, TRIOBP, TRMT10B, TRPC7, TRPM2, TSBP1, TSNAXIP1, TSPAN14, TSPOAP1, TTBK1, TTC17, TTC3, TUBA1A, TUBA4A, TUBAL3, TUBB, TUBB1, TUBB4B, TXN, TXNRD1, TYK2, UACA, UBA1, UBAP2, UBAP2L, UBE2N, UBE2V1, UBR4, UBTD2, UBTFL1, UCHL1, UGDH, UHRF1, UNC80, USH2A, UTP20, UTRN, VAMP3, VASN, VASP, VAT1, VAV1, VCAN, VCL, VCP, VDAC2, VIM, VTA1, VTN, VWA7, VWF, WASF2, WDR1, WNT5A, WNT5B, WRN, XAF1, XAGE5, YBX1, YES1, YWHAB, YWHAE, YWHAG, YWHAH, YWHAQ, YWHAZ, ZC2HC1B, ZC3H15, ZC3H7A, ZMYND15, ZNF140, ZNF211, ZNF248, ZNF529, ZNF561, ZNF562, ZNF648, ZYG11B, ZYX

Column: LSA-2018-00135_TableS5.docx-0-Gene_name
Genes (406): A1BG, ACTBL2, ACTG1, ACTN1, ACTN4, ACTR3, ADAM10, ADAM8, ADAM9, ADAMTS5, ADD1, ADD3, AHNAK, AHNAK2, AKAP12, AKAP13, ALCAM, ANKRD50, ANPEP, ANXA4, AP2M1, APOB, APOM, APP, ARHGEF6, ARHGEF7, ARPC1A, ARPC1B, ARPC2, ARPC3, ARPC4, ARPC5, ARPC5L, ARSJ, ASPH, ATL3, ATP1A1, ATP1A3, ATP1B3, ATP5F1A, ATP5F1B, AXL, BLK, BRD9, BSG, CA9, CALD1, CALM1, CALR, CALU, CAMK4, CANX, CAPZB, CASK, CASP12, CAV1, CAV2, CAVIN1, CCDC80, CCNY, CD44, CD58, CD59, CD81, CD99, CDC42EP3, CDH6, CEP89, CFL2, CHD7, CHMP6, CLDND1, CLIP1, CNN2, CNN3, COL4A5, COL6A2, COQ6, CORO1B, CORO1C, CR1, CRK, CRLF3, CROCC, CSK, CSRP2, CTNNA1, CTNND1, CTTN, CTTNBP2NL, DAB2, DBN1, DBNL, DCBLD2, DCST2, DHRS7C, DLG1, DNAH2, DNAH9, DNAI1, DOCK6, DSG2, DYNLL1, ECE1, EDEM3, EEF1B2, EGFR, EHD4, EIF1AX, EIF3CL, ENDOD1, EPB41L2, EPHA2, EPHA3, EPHB2, ERBB2, ERLIN2, ERP29, ESYT1, EVA1A, EZR, F11R, F3, FAM186A, FAS, FBLIM1, FERMT2, FHIP1A, FHIP2B, FHL2, FHL3, FLG2, FLII, FLNA, FLNB, FLNC, FLOT1, FMNL3, FSCN1, FXR1, FZD7, GANAB, GGCT, GLYR1, GNA11, GNA13, GNAI2, GNAI3, GNB1, GNB2, GNG12, GOLGA4, GOLGA7, GPC1, GPR176, GRM4, GSTP1, H1-5, HIP1R, HLA-B, HLA-C, HSP90B1, HSPA5, HSPA9, HSPE1, HTRA1, ICAM3, IGFBP3, IGSF8, ILK, ITGA3, ITGA5, ITGAV, ITGB1, ITGB2, ITGB5, ITSN2, KANK2, KIF17, KLHL17, KRT18, KRT3, KRT8, KRT80, KRT85, LAMB1, LAMP2, LANCL1, LASP1, LGI1, LIMA1, LIMCH1, LIN7C, LMO7, LPP, LRRC17, LTBP4, MAGI3, MAP1A, MDN1, MET, MFGE8, MME, MMP15, MOB1A, MPZL1, MRC2, MTOR, MXRA8, MYADM, MYH10, MYH9, MYL12A, MYL6, MYL9, MYOF, NCEH1, NCK1, NCOR2, NECAP2, NEXN, NHERF1, NIBAN2, NPTN, NRP1, NSDHL, NT5E, ODF2, OR1B1, OSBPL8, PA2G4, PABPC1, PABPC4, PALLD, PAWR, PCBP2, PCSK9, PDIA6, PDLIM1, PDLIM2, PDLIM4, PDLIM5, PDLIM7, PFDN2, PGRMC1, PHLDA1, PLAG1, PLAU, PLEC, PLP2, PLSCR1, PLXNA3, PLXNB2, PODXL, PPFIA1, PPIB, PPIP5K2, PPP1CC, PPP1R12A, PPP1R18, PRDX1, PRDX6, PRKCSH, PRNP, PROCR, PSEN1, PSMA3, PSMD7, PTK2, PTK7, PTPRJ, PVR, PXN, QSOX2, RAB10, RAB11A, RAB2B, RAB34, RAB40C, RAC1, RAP1A, RAP1B, RAPH1, RASA3, RCN1, RFLNB, RHOA, RP2, RPL10, RPL11, RPL12, RPL13, RPL14, RPL18, RPL19, RPL21, RPL22, RPL23, RPL29, RPL30, RPL37A, RPL38, RPL4, RPL5, RPL6, RPL7, RPL7A, RPL8, RPLP0, RPS10, RPS12, RPS13, RPS14, RPS16, RPS18, RPS19, RPS23, RPS27L, RPS29, RPS4X, RPS5, RPS6, RPS7, RPS9, RTN4, SCAMP3, SCAMP4, SDC1, SEC22B, SEMA7A, SEPTIN8, SEPTIN9, SERPIND1, SERPINE1, SKP1, SLC16A1, SLC25A5, SLC2A1, SLC39A12, SLC39A14, SLC3A2, SLC44A1, SLC4A7, SLC7A1, SLFN14, SMARCA2, SNAP23, SNRPE, SNRPF, SORBS3, SORT1, SPTBN1, SSC4D, STEAP3, STX4, STX7, STXBP1, SYNJ2, SYNM, TAF7, TAGLN2, TAGLN3, TFRC, TGFB1I1, THY1, TIMM8A, TLN1, TLN2, TMEM123, TMEM33, TMOD3, TMT1B, TNS1, TNS2, TNS3, TPBG, TPM1, TPM3, TPM4, TRIM72, TRIO, TRPM2, TSPAN14, TTC17, TTC3, TUBAL3, TUBB1, TXNDC5, UBTD2, UCHL1, USH2A, VASN, VASP, VCL, VIM, VIPR1, WDR1, WNT7A, XAF1, YBX1, YWHAB, YWHAE, YWHAQ, ZC2HC1B, ZNF562, ZYX

Column: LSA-2018-00135_TableS5.docx-1-Gene_name
Genes (349): A2M, ABCA13, ABCB4, ADAM19, ADAMTS1, ADAMTSL1, ADGRL1, ADM, AFMID, AGBL5, AGFG1, AHSG, AKAP17A, ALB, ALDOA, AMMECR1L, ANGPT1, ANKRD18A, ANOS1, ANXA1, AP5M1, APC2, APOC3, APOE, APOH, ARG1, ARHGDIA, ATIC, ATP1A2, ATP2B2, ATP2B4, ATP6V1D, AZGP1, BAIAP2, BTBD10, C1QTNF3, C2orf42, C3, C4A, CAMK1D, CAPN1, CAPNS1, CAPZA1, CASP14, CAT, CCDC124, CCDC14, CCDC47, CCN2, CD247, CD55, CD82, CD9, CEMIP2, CEP131, CEP295NL, CFAP43, CFH, CHMP4B, CHRDL1, CHST2, CIRBP, CLEC3B, CLIC1, CLTA, CLTB, CMYA5, CNGB1, COL6A1, COL7A1, CPLX1, CREB5, CRYBG3, CSRP1, CSTA, DCD, DDX46, DHX33, DKK1, DLC1, DNAJA2, DNER, DNM2, DNMT1, DOCK7, DRG1, DSC2, DSC3, DSG1, EFHD1, EIF4H, ELL2, EML6, EPB41, EPB41L3, EPHA4, EPHA6, EPS15L1, EPS8, ESCO1, ESM1, EXOC8, F2, F5, FAM117A, FBN1, FCHO1, FERMT3, FGD4, FGFRL1, FGG, FN1, FNDC1, G6PD, GC, GDF6, GLIPR2, GNA12, GNAO1, GNLY, GPRIN1, GREM1, GSN, GTF2IRD1, GTF3C1, H1-10, H2BC1, H4C1, HABP2, HAL, HBA1, HBE1, HBEGF, HERC3, HHIP, HHLA1, HLA-DRB1, HMGA1, HMGB1, HMGB2, HRG, HSP90AA1, HSPA1L, HSPA6, IGF2, IGF2R, IGFBP2, IGFBP4, IGFBP7, ING2, IQGAP1, IRAG2, ISOC1, ITGA2, ITGA2B, ITIH2, ITIH3, ITIH4, ITSN1, JCAD, KAT6A, KAT6B, KATNAL2, KATNIP, KIF5B, KRT1, KRT10, KRT14, KRT15, KRT16, KRT17, KRT2, KRT25, KRT31, KRT4, KRT5, KRT71, KRT75, KSR2, LAMA1, LARP7, LCN1, LOXL2, LPXN, LRRC8A, LRRK2, LSM14A, LTBP1, LTF, MACF1, MAD1L1, MAN2C1, MANF, MAP4, MAP7D2, MARK2, MASP1, MATN2, MCM9, MDK, MEIOSIN, MGAM2, MICAL2, MIF, MLLT6, MPP1, MPRIP, MTAP, MTHFD2, MTPN, MYCBP, MYO1A, MYO5A, MYPN, NAB1, NACA, NCOR1, NEBL, NFRKB, NGF, NLN, NME1, NT5C1B, NTN4, NUMB, NUMBL, OR6Y1, P2RX5, PACSIN2, PARVA, PDE1C, PFN2, PGK1, PHF10, PHLDB2, PIP4K2A, PKM, PLA1A, PLAT, PLAUR, PLEK, PLS1, POLK, POSTN, POTEF, PPFIA3, PPIA, PPIE, PRDM1, PRLR, PRSS12, PRSS23, PXDN, QSOX1, RABGAP1, RAI14, RAN, RDX, RIMBP3, RNASE4, RNF40, RPL24, RPLP2, RPS25, RPS27A, RSF1, SACS, SBDS, SCAND3, SCN11A, SDC2, SEMA3B, SEMA3C, SEPTIN1, SEPTIN7, SERBP1, SERF2, SERPINC1, SERPINF1, SFRP1, SIM1, SIRPA, SLC13A3, SLC1A5, SLC25A3, SLC29A1, SMC2, SNRPD3, SREK1, SRSF3, ST7, STC1, STIM2, STXBP3, SYNE2, TAF4B, TAGLN, TALDO1, TAOK2, TAX1BP1, TBC1D16, TBL3, TDRD15, TEAD1, TF, TFPI, TFPI2, TGFB1, TGFB2, TGOLN2, THBS1, THBS2, THBS4, THRAP3, TIMP3, TJAP1, TLL1, TLR5, TMEFF1, TMPRSS4, TPD52L2, TRDN, TRIM4, TRIOBP, TSBP1, TUBA4A, TUBB, TXN, TXNRD1, TYK2, UACA, UBE2N, UBE2V1, UBR4, UBTFL1, UNC80, UTP20, UTRN, VTN, VWA7, VWF, WRN, XAGE5, ZC3H15, ZC3H7A, ZNF140, ZNF211, ZNF561, ZNF648
